Gene lists read by software from the paper's tables and supplementary files (Rummagene). Names were converted to human gene symbols, whatever the organism studied; row order is not kept.

Genes (6): ARHGAP29, CLCA2, LSM8, NUDC, PLEKHB1, TMEM164
Column: mmc2.xlsx-Marker_genes-Unnamed_173
Caption: improved using cell type-specific gene sets rather than any single gene marker. Refer to **Table S1**  Table S1. List of marker gene sets per cell type, related to step 83

Genes (6): ALCAM, CBY1, MTMR11, OCLN, PRNP, TUBA1B
Column: mmc2.xlsx-Marker_genes-Unnamed_174
Caption: improved using cell type-specific gene sets rather than any single gene marker. Refer to **Table S1**  Table S1. List of marker gene sets per cell type, related to step 83

Genes (6): ARIH2, CEP290, CHCHD6, COBLL1, CTSH, FSCN1
Column: mmc2.xlsx-Marker_genes-Unnamed_175
Caption: improved using cell type-specific gene sets rather than any single gene marker. Refer to **Table S1**  Table S1. List of marker gene sets per cell type, related to step 83

Genes (6): DHFR2, LRRC36, MTHFR, POLR1C, PPIC, SORCS2
Column: mmc2.xlsx-Marker_genes-Unnamed_176
Caption: improved using cell type-specific gene sets rather than any single gene marker. Refer to **Table S1**  Table S1. List of marker gene sets per cell type, related to step 83

Genes (6): CFAP90, DNAI7, EMP2, PRKCI, TEAD1, TGM2
Column: mmc2.xlsx-Marker_genes-Unnamed_177
Caption: improved using cell type-specific gene sets rather than any single gene marker. Refer to **Table S1**  Table S1. List of marker gene sets per cell type, related to step 83

Genes (5): CD109, GTF3C6, LGI3, MSLN, NDST1
Column: mmc2.xlsx-Marker_genes-Unnamed_178
Caption: improved using cell type-specific gene sets rather than any single gene marker. Refer to **Table S1**  Table S1. List of marker gene sets per cell type, related to step 83

Genes (6): DEPDC7, DNAI3, FAM81A, GJB6, GPRC5A, TSPAN12
Column: mmc2.xlsx-Marker_genes-Unnamed_179
Caption: improved using cell type-specific gene sets rather than any single gene marker. Refer to **Table S1**  Table S1. List of marker gene sets per cell type, related to step 83

Genes (6): C9orf78, DNAI2, MOB3B, PDZK1IP1, RABAC1, SLCO3A1
Column: mmc2.xlsx-Marker_genes-Unnamed_180
Caption: improved using cell type-specific gene sets rather than any single gene marker. Refer to **Table S1**  Table S1. List of marker gene sets per cell type, related to step 83

Genes (6): CDH3, LCN2, NUDT4B, RANGRF, STK33, TEF
Column: mmc2.xlsx-Marker_genes-Unnamed_181
Caption: improved using cell type-specific gene sets rather than any single gene marker. Refer to **Table S1**  Table S1. List of marker gene sets per cell type, related to step 83

Genes (6): HIP1R, IGFBP6, ODAD1, SPIN4, TEN1, TST
Column: mmc2.xlsx-Marker_genes-Unnamed_183
Caption: improved using cell type-specific gene sets rather than any single gene marker. Refer to **Table S1**  Table S1. List of marker gene sets per cell type, related to step 83

Genes (6): COX6B2, FMNL2, MAK, ODAM, PDCD10, TSPAN12
Column: mmc2.xlsx-Marker_genes-Unnamed_184
Caption: improved using cell type-specific gene sets rather than any single gene marker. Refer to **Table S1**  Table S1. List of marker gene sets per cell type, related to step 83

Genes (6): ABCB1, ARID2, CMBL, HOATZ, PLA2G4C, SLAIN1
Column: mmc2.xlsx-Marker_genes-Unnamed_185
Caption: improved using cell type-specific gene sets rather than any single gene marker. Refer to **Table S1**  Table S1. List of marker gene sets per cell type, related to step 83

Genes (6): CIMIP2C, COL4A2, EPCAM, RAB3IP, SUSD6, TTC39A
Column: mmc2.xlsx-Marker_genes-Unnamed_186
Caption: improved using cell type-specific gene sets rather than any single gene marker. Refer to **Table S1**  Table S1. List of marker gene sets per cell type, related to step 83

Genes (6): EMP3, LRRC34, LYZ, MBIP, OSCP1, PLEC
Column: mmc2.xlsx-Marker_genes-Unnamed_187
Caption: improved using cell type-specific gene sets rather than any single gene marker. Refer to **Table S1**  Table S1. List of marker gene sets per cell type, related to step 83

Genes (6): MORN2, SECISBP2L, SFTPC, SLC1A4, STARD3, VAV3
Column: mmc2.xlsx-Marker_genes-Unnamed_188
Caption: improved using cell type-specific gene sets rather than any single gene marker. Refer to **Table S1**  Table S1. List of marker gene sets per cell type, related to step 83

Genes (6): ADCY6, ELOVL4, FAM216A, KRT8, MET, RAMP1
Column: mmc2.xlsx-Marker_genes-Unnamed_189
Caption: improved using cell type-specific gene sets rather than any single gene marker. Refer to **Table S1**  Table S1. List of marker gene sets per cell type, related to step 83

Genes (5): ANLN, CRAT, MYG1, PMM1, SYNE2
Column: mmc2.xlsx-Marker_genes-Unnamed_190
Caption: improved using cell type-specific gene sets rather than any single gene marker. Refer to **Table S1**  Table S1. List of marker gene sets per cell type, related to step 83

Genes (6): ARMC3, DRC11, FGFBP1, IPMK, LPIN2, SFTPD
Column: mmc2.xlsx-Marker_genes-Unnamed_191
Caption: improved using cell type-specific gene sets rather than any single gene marker. Refer to **Table S1**  Table S1. List of marker gene sets per cell type, related to step 83

Genes (6): AGTR2, ANXA8, CYP2S1, LIMS3, SNCG, SNX25
Column: mmc2.xlsx-Marker_genes-Unnamed_192
Caption: improved using cell type-specific gene sets rather than any single gene marker. Refer to **Table S1**  Table S1. List of marker gene sets per cell type, related to step 83

Genes (6): BEX1, CIMAP1B, LIMS4, SH2D4A, TGFB1, TUBA1A
Column: mmc2.xlsx-Marker_genes-Unnamed_193
Caption: improved using cell type-specific gene sets rather than any single gene marker. Refer to **Table S1**  Table S1. List of marker gene sets per cell type, related to step 83

Genes (6): ARF3, BRI3, CDC42EP3, ELF3, KXD1, ODAD2
Column: mmc2.xlsx-Marker_genes-Unnamed_194
Caption: improved using cell type-specific gene sets rather than any single gene marker. Refer to **Table S1**  Table S1. List of marker gene sets per cell type, related to step 83

Genes (6): GLRX, NRCAM, PCP4L1, S100A14, SFTPA2, UBE2Q1
Column: mmc2.xlsx-Marker_genes-Unnamed_195
Caption: improved using cell type-specific gene sets rather than any single gene marker. Refer to **Table S1**  Table S1. List of marker gene sets per cell type, related to step 83

Genes (6): CHP1, MAOB, RMND5B, SFTPA1, TRIM59, ZNF474
Column: mmc2.xlsx-Marker_genes-Unnamed_196
Caption: improved using cell type-specific gene sets rather than any single gene marker. Refer to **Table S1**  Table S1. List of marker gene sets per cell type, related to step 83

Genes (6): CCNJ, CXCL17, HNF1B, PROCR, SPATA6L, TIMP3
Column: mmc2.xlsx-Marker_genes-Unnamed_197
Caption: improved using cell type-specific gene sets rather than any single gene marker. Refer to **Table S1**  Table S1. List of marker gene sets per cell type, related to step 83

Genes (6): CAV1, FZD2, RABL2A, SPAG6, STARD5, TINF2
Column: mmc2.xlsx-Marker_genes-Unnamed_198
Caption: improved using cell type-specific gene sets rather than any single gene marker. Refer to **Table S1**  Table S1. List of marker gene sets per cell type, related to step 83

Genes (6): ACOXL, HSD17B10, MECOM, PCDH19, RABL2B, TTC8
Column: mmc2.xlsx-Marker_genes-Unnamed_199
Caption: improved using cell type-specific gene sets rather than any single gene marker. Refer to **Table S1**  Table S1. List of marker gene sets per cell type, related to step 83

Genes (6): ADAM22, ATP2A2, DHCR24, RFTN1, SERPINA9, SPCS3
Column: mmc2.xlsx-Marker_genes-Unnamed_200
Caption: improved using cell type-specific gene sets rather than any single gene marker. Refer to **Table S1**  Table S1. List of marker gene sets per cell type, related to step 83

Genes (6): ATP10D, CLDN18, FBLN1, IFT57, PPP4R1, SMC5
Column: mmc2.xlsx-Marker_genes-Unnamed_201
Caption: improved using cell type-specific gene sets rather than any single gene marker. Refer to **Table S1**  Table S1. List of marker gene sets per cell type, related to step 83

Genes (6): CFAP141, DLK2, GCLC, KIF19, TMEM59, WFDC12
Column: mmc2.xlsx-Marker_genes-Unnamed_202
Caption: improved using cell type-specific gene sets rather than any single gene marker. Refer to **Table S1**  Table S1. List of marker gene sets per cell type, related to step 83

Genes (6): CC2D2A, FBLN5, FGFR2, NIPAL1, NUDT4B, PSAPL1
Column: mmc2.xlsx-Marker_genes-Unnamed_203
Caption: improved using cell type-specific gene sets rather than any single gene marker. Refer to **Table S1**  Table S1. List of marker gene sets per cell type, related to step 83

Genes (6): CD164, KRT18, NUDT18, NUDT4, TGFBI, TTI1
Column: mmc2.xlsx-Marker_genes-Unnamed_204
Caption: improved using cell type-specific gene sets rather than any single gene marker. Refer to **Table S1**  Table S1. List of marker gene sets per cell type, related to step 83

Genes (6): HSPA4L, ID1, INSIG1, MYCBPAP, RIN2, S100A4
Column: mmc2.xlsx-Marker_genes-Unnamed_205
Caption: improved using cell type-specific gene sets rather than any single gene marker. Refer to **Table S1**  Table S1. List of marker gene sets per cell type, related to step 83

Genes (6): CAV1, MTHFD1, NAGA, NAPSA, ODF2L, RBPJL
Column: mmc2.xlsx-Marker_genes-Unnamed_206
Caption: improved using cell type-specific gene sets rather than any single gene marker. Refer to **Table S1**  Table S1. List of marker gene sets per cell type, related to step 83

Genes (6): CDC14A, CPE, DNAJB13, GTF2IRD1, LBP, WWC2
Column: mmc2.xlsx-Marker_genes-Unnamed_207
Caption: improved using cell type-specific gene sets rather than any single gene marker. Refer to **Table S1**  Table S1. List of marker gene sets per cell type, related to step 83

Genes (6): CD36, CDH3, LMO3, PIGP, SPATA18, WARS1
Column: mmc2.xlsx-Marker_genes-Unnamed_208
Caption: improved using cell type-specific gene sets rather than any single gene marker. Refer to **Table S1**  Table S1. List of marker gene sets per cell type, related to step 83

Genes (6): AKAP5, CSRP2, EPS8, HAGH, PPP1R36, RAPH1
Column: mmc2.xlsx-Marker_genes-Unnamed_209
Caption: improved using cell type-specific gene sets rather than any single gene marker. Refer to **Table S1**  Table S1. List of marker gene sets per cell type, related to step 83

Genes (6): DYNLRB2, MSMO1, PARD3, RGS12, STMN1, WLS
Column: mmc2.xlsx-Marker_genes-Unnamed_210
Caption: improved using cell type-specific gene sets rather than any single gene marker. Refer to **Table S1**  Table S1. List of marker gene sets per cell type, related to step 83

Genes (6): ELOF1, FLNA, LRRC34, PTPN13, RALBP1, SFTPD
Column: mmc2.xlsx-Marker_genes-Unnamed_211
Caption: improved using cell type-specific gene sets rather than any single gene marker. Refer to **Table S1**  Table S1. List of marker gene sets per cell type, related to step 83

Genes (6): CIMAP3, CRY2, FAM174B, KCNK1, SLC2A9, SMAGP
Column: mmc2.xlsx-Marker_genes-Unnamed_212
Caption: improved using cell type-specific gene sets rather than any single gene marker. Refer to **Table S1**  Table S1. List of marker gene sets per cell type, related to step 83

Genes (6): AQP4, CFAP263, MORN3, POLE2, PRR5-ARHGAP8, TMEM141
Column: mmc2.xlsx-Marker_genes-Unnamed_213
Caption: improved using cell type-specific gene sets rather than any single gene marker. Refer to **Table S1**  Table S1. List of marker gene sets per cell type, related to step 83

Genes (6): ARHGAP8, GPC2, NUDT18, ODAD3, PCBD1, RAB25
Column: mmc2.xlsx-Marker_genes-Unnamed_214
Caption: improved using cell type-specific gene sets rather than any single gene marker. Refer to **Table S1**  Table S1. List of marker gene sets per cell type, related to step 83

Genes (6): ABCA3, ANKRD12, COG2, IDE, ITM2A, RUVBL1
Column: mmc2.xlsx-Marker_genes-Unnamed_215
Caption: improved using cell type-specific gene sets rather than any single gene marker. Refer to **Table S1**  Table S1. List of marker gene sets per cell type, related to step 83

Genes (6): ATP6V1B2, GTPBP8, KIF9, MMD, MYO5B, TMEM125
Column: mmc2.xlsx-Marker_genes-Unnamed_216
Caption: improved using cell type-specific gene sets rather than any single gene marker. Refer to **Table S1**  Table S1. List of marker gene sets per cell type, related to step 83

Genes (6): ASS1, CTNNA1, DRC4, PRR11, TMEM243, TUBB4B
Column: mmc2.xlsx-Marker_genes-Unnamed_217
Caption: improved using cell type-specific gene sets rather than any single gene marker. Refer to **Table S1**  Table S1. List of marker gene sets per cell type, related to step 83

Genes (6): CFAP95, EHD2, PIH1D2, RIPK3, SEZ6L2, ST6GALNAC2
Column: mmc2.xlsx-Marker_genes-Unnamed_218
Caption: improved using cell type-specific gene sets rather than any single gene marker. Refer to **Table S1**  Table S1. List of marker gene sets per cell type, related to step 83

Genes (6): ARHGAP22, BCL2L15, CHCHD10, ELOVL5, KIF6, MLPH
Column: mmc2.xlsx-Marker_genes-Unnamed_219
Caption: improved using cell type-specific gene sets rather than any single gene marker. Refer to **Table S1**  Table S1. List of marker gene sets per cell type, related to step 83

Genes (6): GLB1L, HKDC1, HSD17B6, OCLN, SORCS2, SYNE1
Column: mmc2.xlsx-Marker_genes-Unnamed_220
Caption: improved using cell type-specific gene sets rather than any single gene marker. Refer to **Table S1**  Table S1. List of marker gene sets per cell type, related to step 83

Genes (6): ELF5, GGA2, MLF1, SLC1A5, TRABD, WNT11
Column: mmc2.xlsx-Marker_genes-Unnamed_221
Caption: improved using cell type-specific gene sets rather than any single gene marker. Refer to **Table S1**  Table S1. List of marker gene sets per cell type, related to step 83

Genes (6): ACSL4, DRC2, GJB5, PTPRF, SPAG16, TACC2
Column: mmc2.xlsx-Marker_genes-Unnamed_222
Caption: improved using cell type-specific gene sets rather than any single gene marker. Refer to **Table S1**  Table S1. List of marker gene sets per cell type, related to step 83

Genes (6): CCDC60, HPGD, IQCJ-SCHIP1, LURAP1L, MYO1E, TXNRD3
Column: mmc2.xlsx-Marker_genes-Unnamed_223
Caption: improved using cell type-specific gene sets rather than any single gene marker. Refer to **Table S1**  Table S1. List of marker gene sets per cell type, related to step 83

Genes (6): CCDC146, CTSE, MLF2, MST1, PTPRF, SCHIP1
Column: mmc2.xlsx-Marker_genes-Unnamed_224
Caption: improved using cell type-specific gene sets rather than any single gene marker. Refer to **Table S1**  Table S1. List of marker gene sets per cell type, related to step 83

Genes (6): ARMC9, C6, DDO, HMGCLL1, PRR15L, SLCO2A1
Column: mmc2.xlsx-Marker_genes-Unnamed_225
Caption: improved using cell type-specific gene sets rather than any single gene marker. Refer to **Table S1**  Table S1. List of marker gene sets per cell type, related to step 83

Genes (6): CCDC136, DLK1, GNB5, MYH14, PRDX2, RFC2
Column: mmc2.xlsx-Marker_genes-Unnamed_226
Caption: improved using cell type-specific gene sets rather than any single gene marker. Refer to **Table S1**  Table S1. List of marker gene sets per cell type, related to step 83

Genes (6): BEX2, CCDC17, KRT5, PIERCE1, RAB20, RAB3D
Column: mmc2.xlsx-Marker_genes-Unnamed_227
Caption: improved using cell type-specific gene sets rather than any single gene marker. Refer to **Table S1**  Table S1. List of marker gene sets per cell type, related to step 83

Genes (5): AHCYL2, LRP4, NKX2-1, PHACTR1, PLCB3
Column: mmc2.xlsx-Marker_genes-Unnamed_228
Caption: improved using cell type-specific gene sets rather than any single gene marker. Refer to **Table S1**  Table S1. List of marker gene sets per cell type, related to step 83

Genes (5): LRRC28, NUF2, RAB40C, SPAG17, TMC4
Column: mmc2.xlsx-Marker_genes-Unnamed_229
Caption: improved using cell type-specific gene sets rather than any single gene marker. Refer to **Table S1**  Table S1. List of marker gene sets per cell type, related to step 83

Genes (6): ANKRD42, LACTB2, NHP2, NR3C2, RETNLB, SH3RF2
Column: mmc2.xlsx-Marker_genes-Unnamed_230
Caption: improved using cell type-specific gene sets rather than any single gene marker. Refer to **Table S1**  Table S1. List of marker gene sets per cell type, related to step 83

Genes (6): AXIN2, BSG, DNAAF1, MALL, ST6GALNAC2, TPPP3
Column: mmc2.xlsx-Marker_genes-Unnamed_231
Caption: improved using cell type-specific gene sets rather than any single gene marker. Refer to **Table S1**  Table S1. List of marker gene sets per cell type, related to step 83

Genes (6): C11orf16, DCDC2B, GIPR, PINK1, RGS16, SLC12A4
Column: mmc2.xlsx-Marker_genes-Unnamed_232
Caption: improved using cell type-specific gene sets rather than any single gene marker. Refer to **Table S1**  Table S1. List of marker gene sets per cell type, related to step 83

Genes (6): CIBAR2, LCA5, LNX2, OPLAH, PXMP4, TTL
Column: mmc2.xlsx-Marker_genes-Unnamed_233
Caption: improved using cell type-specific gene sets rather than any single gene marker. Refer to **Table S1**  Table S1. List of marker gene sets per cell type, related to step 83

Genes (6): CGN, CRIP2, DRC9, MYO5C, RGS17, TMEM107
Column: mmc2.xlsx-Marker_genes-Unnamed_234
Caption: improved using cell type-specific gene sets rather than any single gene marker. Refer to **Table S1**  Table S1. List of marker gene sets per cell type, related to step 83

Genes (6): NPEPL1, PDXP, PTK7, RIIAD1, SPINK5, YPEL2
Column: mmc2.xlsx-Marker_genes-Unnamed_235
Caption: improved using cell type-specific gene sets rather than any single gene marker. Refer to **Table S1**  Table S1. List of marker gene sets per cell type, related to step 83

Genes (6): CCDC181, DMKN, OLFML2A, PRR15L, SELENBP1, SH2D4A
Column: mmc2.xlsx-Marker_genes-Unnamed_236
Caption: improved using cell type-specific gene sets rather than any single gene marker. Refer to **Table S1**  Table S1. List of marker gene sets per cell type, related to step 83

Genes (6): ADAM8, ATP13A4, CACHD1, CAV2, GALK1, MPDZ
Column: mmc2.xlsx-Marker_genes-Unnamed_237
Caption: improved using cell type-specific gene sets rather than any single gene marker. Refer to **Table S1**  Table S1. List of marker gene sets per cell type, related to step 83

Genes (6): ATP2C2, BIRC5, CTSK, HERPUD1, LRRFIP2, NDNF
Column: mmc2.xlsx-Marker_genes-Unnamed_238
Caption: improved using cell type-specific gene sets rather than any single gene marker. Refer to **Table S1**  Table S1. List of marker gene sets per cell type, related to step 83

Genes (6): AGRN, BARX2, GLIPR1, LIMD2, NPHP1, PRSS8
Column: mmc2.xlsx-Marker_genes-Unnamed_239
Caption: improved using cell type-specific gene sets rather than any single gene marker. Refer to **Table S1**  Table S1. List of marker gene sets per cell type, related to step 83

Genes (6): AK1, CADPS2, EFNA1, LYST, NEK5, VSNL1
Column: mmc2.xlsx-Marker_genes-Unnamed_240
Caption: improved using cell type-specific gene sets rather than any single gene marker. Refer to **Table S1**  Table S1. List of marker gene sets per cell type, related to step 83

Genes (6): FANK1, FGFR1, GADD45G, HLF, PACRG, SGMS1
Column: mmc2.xlsx-Marker_genes-Unnamed_241
Caption: improved using cell type-specific gene sets rather than any single gene marker. Refer to **Table S1**  Table S1. List of marker gene sets per cell type, related to step 83

Genes (6): CIBAR2, H2AJ, LRRC45, POPDC3, SLC16A2, SOCS3
Column: mmc2.xlsx-Marker_genes-Unnamed_242
Caption: improved using cell type-specific gene sets rather than any single gene marker. Refer to **Table S1**  Table S1. List of marker gene sets per cell type, related to step 83

Genes (6): APCDD1, CRTC1, ELF3, MUC1, REEP4, STMND1
Column: mmc2.xlsx-Marker_genes-Unnamed_243
Caption: improved using cell type-specific gene sets rather than any single gene marker. Refer to **Table S1**  Table S1. List of marker gene sets per cell type, related to step 83

Genes (6): DYNC2I2, FGF1, GDE1, KIF11, PLA2G1B, TNN
Column: mmc2.xlsx-Marker_genes-Unnamed_244
Caption: improved using cell type-specific gene sets rather than any single gene marker. Refer to **Table S1**  Table S1. List of marker gene sets per cell type, related to step 83

Genes (6): ACLY, ATF3, CDKN1B, FAM47E, JAG2, NAB2
Column: mmc2.xlsx-Marker_genes-Unnamed_245
Caption: improved using cell type-specific gene sets rather than any single gene marker. Refer to **Table S1**  Table S1. List of marker gene sets per cell type, related to step 83

Genes (6): C21orf91, FAM47E-STBD1, PLP2, PSMD10, SDR16C5, TBC1D15
Column: mmc2.xlsx-Marker_genes-Unnamed_246
Caption: improved using cell type-specific gene sets rather than any single gene marker. Refer to **Table S1**  Table S1. List of marker gene sets per cell type, related to step 83

Genes (6): ABTB3, BCOR, LRIG3, LRRC71, PFN2, ST6GALNAC4
Column: mmc2.xlsx-Marker_genes-Unnamed_247
Caption: improved using cell type-specific gene sets rather than any single gene marker. Refer to **Table S1**  Table S1. List of marker gene sets per cell type, related to step 83

Genes (6): APTX, CLDN18, COL16A1, ID2, MAP3K13, RUVBL2
Column: mmc2.xlsx-Marker_genes-Unnamed_248
Caption: improved using cell type-specific gene sets rather than any single gene marker. Refer to **Table S1**  Table S1. List of marker gene sets per cell type, related to step 83

Genes (6): CD80, DRC9, DYNLT4, KRT18, MLC1, TM4SF1
Column: mmc2.xlsx-Marker_genes-Unnamed_249
Caption: improved using cell type-specific gene sets rather than any single gene marker. Refer to **Table S1**  Table S1. List of marker gene sets per cell type, related to step 83

Genes (6): DYNC2I1, EPS8L1, LIPH, MAP9, PTHLH, TJAP1
Column: mmc2.xlsx-Marker_genes-Unnamed_250
Caption: improved using cell type-specific gene sets rather than any single gene marker. Refer to **Table S1**  Table S1. List of marker gene sets per cell type, related to step 83

Genes (6): ARFIP1, PDIA5, PGC, TTC29, ZFP36L2, ZFYVE21
Column: mmc2.xlsx-Marker_genes-Unnamed_251
Caption: improved using cell type-specific gene sets rather than any single gene marker. Refer to **Table S1**  Table S1. List of marker gene sets per cell type, related to step 83

Genes (6): CD55, EMP2, ESRP2, FAM20A, GPRASP2, SPTLC3
Column: mmc2.xlsx-Marker_genes-Unnamed_252
Caption: improved using cell type-specific gene sets rather than any single gene marker. Refer to **Table S1**  Table S1. List of marker gene sets per cell type, related to step 83

Genes (6): ARFGEF2, CTNNBIP1, PARM1, PSMC3IP, TEKT1, TMEM50B
Column: mmc2.xlsx-Marker_genes-Unnamed_253
Caption: improved using cell type-specific gene sets rather than any single gene marker. Refer to **Table S1**  Table S1. List of marker gene sets per cell type, related to step 83

Genes (6): ABLIM1, CFAP144, DCPH1, ING4, LGALS7, MTFR1L
Column: mmc2.xlsx-Marker_genes-Unnamed_254
Caption: improved using cell type-specific gene sets rather than any single gene marker. Refer to **Table S1**  Table S1. List of marker gene sets per cell type, related to step 83

Genes (6): LGALS3BP, LGALS7B, OSBPL6, RRP7A, SFTPC, TFPI
Column: mmc2.xlsx-Marker_genes-Unnamed_255
Caption: improved using cell type-specific gene sets rather than any single gene marker. Refer to **Table S1**  Table S1. List of marker gene sets per cell type, related to step 83

Genes (6): AK8, ALDH6A1, NEK11, NTN4, RPS6KA6, RTKN
Column: mmc2.xlsx-Marker_genes-Unnamed_256
Caption: improved using cell type-specific gene sets rather than any single gene marker. Refer to **Table S1**  Table S1. List of marker gene sets per cell type, related to step 83

Genes (6): CTNNAL1, ITGB4, RASEF, TM4SF1, TRAPPC6A, ZFHX3
Column: mmc2.xlsx-Marker_genes-Unnamed_257
Caption: improved using cell type-specific gene sets rather than any single gene marker. Refer to **Table S1**  Table S1. List of marker gene sets per cell type, related to step 83

Genes (6): AHNAK, FMO5, GADD45G, GIPC2, HIPK3, UNC119B
Column: mmc2.xlsx-Marker_genes-Unnamed_258
Caption: improved using cell type-specific gene sets rather than any single gene marker. Refer to **Table S1**  Table S1. List of marker gene sets per cell type, related to step 83

Genes (6): CADM1, GPRASP3, HS2ST1, PACRG, TMEM53, VWA2
Column: mmc2.xlsx-Marker_genes-Unnamed_259
Caption: improved using cell type-specific gene sets rather than any single gene marker. Refer to **Table S1**  Table S1. List of marker gene sets per cell type, related to step 83

Genes (6): CCNA1, GSTZ1, ICAM1, KRT8, PARD6B, TEKT1
Column: mmc2.xlsx-Marker_genes-Unnamed_260
Caption: improved using cell type-specific gene sets rather than any single gene marker. Refer to **Table S1**  Table S1. List of marker gene sets per cell type, related to step 83

Genes (5): ATP8A1, FERMT2, SBDS, SPATA18, TGFBR3
Column: mmc2.xlsx-Marker_genes-Unnamed_261
Caption: improved using cell type-specific gene sets rather than any single gene marker. Refer to **Table S1**  Table S1. List of marker gene sets per cell type, related to step 83

Genes (5): CEP83, CHCHD10, IL36R, MAGI3, PRRG3
Column: mmc2.xlsx-Marker_genes-Unnamed_262
Caption: improved using cell type-specific gene sets rather than any single gene marker. Refer to **Table S1**  Table S1. List of marker gene sets per cell type, related to step 83

Genes (5): BCL2L1, GNS, PLEKHD1, PTGS1, VSIG10
Column: mmc2.xlsx-Marker_genes-Unnamed_263
Caption: improved using cell type-specific gene sets rather than any single gene marker. Refer to **Table S1**  Table S1. List of marker gene sets per cell type, related to step 83

Genes (5): EIF2S3B, PGC, SLC9A9, TSPAN11, TTLL6
Column: mmc2.xlsx-Marker_genes-Unnamed_264
Caption: improved using cell type-specific gene sets rather than any single gene marker. Refer to **Table S1**  Table S1. List of marker gene sets per cell type, related to step 83

Genes (5): ARHGAP44, RNF145, TBX2, TINAG, TSPAN1
Column: mmc2.xlsx-Marker_genes-Unnamed_265
Caption: improved using cell type-specific gene sets rather than any single gene marker. Refer to **Table S1**  Table S1. List of marker gene sets per cell type, related to step 83

Genes (5): BEND4, NAGA, ODAD3, PARD6G, PTPRD
Column: mmc2.xlsx-Marker_genes-Unnamed_266
Caption: improved using cell type-specific gene sets rather than any single gene marker. Refer to **Table S1**  Table S1. List of marker gene sets per cell type, related to step 83

Genes (5): CIT, GPC1, QPCT, SCNN1A, TM4SF1
Column: mmc2.xlsx-Marker_genes-Unnamed_267
Caption: improved using cell type-specific gene sets rather than any single gene marker. Refer to **Table S1**  Table S1. List of marker gene sets per cell type, related to step 83

Paper: PMC9597186 (part 3 of 3)
